Paper: PMC11659402 (part 2 of 2)
Gene lists read by software from the paper's tables and supplementary files (Rummagene). Names were converted to human gene symbols, whatever the organism studied; row order is not kept.

Column: 41523_2024_709_MOESM4_ESM.xlsx-All_cell_line_ER_RIME_FC-Protein; 41523_2024_709_MOESM4_ESM.xlsx-RIME_Counts_FC_5_padj_0_05-Unnamed_0
Genes (1823): RPL37A, ASNS, SF3A1, ALK, THOC2, ITGA6, PPFIA3, INTS9, WIZ, GEMIN4, PSMD13, SPR, SERBP1, COPE, FKBP3, MAPRE1, YTHDF3, SECISBP2L, SF3A3, PRPF4, ETFB, RPL22, UBE2I, RPL10, ZNF217, EEF1A2, CLK3, DROSHA, SSB, MCRIP2, KCTD20, OLA1, CGN, CLTC, TAF15, ACTL6A, SMC1A, IPO4, LMNB2, HARS1, SOD3, SEPTIN2, DDX47, FCHO2, LMNA, SCAI, ZYX, CCAR2, GTPBP2, TBCB, TEX10, STRAP, DNTTIP1, DDX42, SNRNP40, TSR1, MYBBP1A, SERPINB12, PDS5B, BYSL, RAB6A, HMGB1, SNW1, RCL1, SUPT16H, CDC37, RPL32, PADI2, AP2A2, NFIX, RC3H1, ECHS1, RBBP8NL, GPATCH8, HNRNPA1, NEURL4, DYRK2, HNRNPAB, CCNK, HSPB1, RNMT, RPL13A, MEX3A, SUPT4H1, RTCB, UBAP2L, SEC24A, HOXC6, KRT72, PSME2, RPL10A, AHNAK, PARP9, VEZF1, KIFC1, UBTF, ARPC1A, KIF2C, PGRMC2, MGST3, MPHOSPH8, RPS17, SCAF1, NUBP2, RALBP1, PAPSS2, RREB1, PPIL2, PRKDC, GRSF1, CKB, TCOF1, DCXR, ILF3, RTN4, PABPC4, POLR2I, ZFHX3, MCM6, DDX50, CMPK1, PAWR, SF3B4, MDH2, IGFBP5, RBFOX2, DCAF13, SORCS3, DNAJA1, AP1B1, PKMYT1, RPL19, CUL3, CLU, AMER1, TUFM, FN1, YAP1, BANF1, NPLOC4, ZNF638, DEK, PLRG1, AGO2, LASP1, MISP, HSP90AB1, VPS29, GREB1L, NCOR2, RRS1, RBM15B, CTNNB1, RAD23B, KMT2D, PNISR, PPP6R3, CORO7, MCM7, PPIH, RAPGEF2, RPL31, NUDT21, JUP, ANXA1, CUL4B, IBTK, MPRIP, RPSA, LPP, RBM27, SF3B5, RPL3, ERBB2, CSE1L, IARS1, XRCC5, DDX39B, CTR9, SPIN1, COPB1, CMAS, CYC1, BAZ1B, RPL17, AURKA, CDK12, ITIH2, FAM120C, CHTOP, EIF2AK2, DDX23, MFAP1, KRT33B, USP15, C3, HDLBP, ATP6V1C1, DBT, WASL, F2, RBM14, METTL16, CASC3, SAFB2, KPNA2, ATP2A2, UHRF1, MEPCE, NOS1AP, TENT2, DBR1, RBM39, BAALC, SNRPD1, RRP1B, DCLRE1A, CCDC93, EHMT2, RESF1, RPS8, PSMC2, LDB1, PLG, GTF2I, KARS1, ALB, HSPE1, RSRC1, NHSL1, POF1B, EIF3B, SAP18, GATA3, ARF6, TBL1XR1, ALDH6A1, TRIM56, HNRNPL, G6PD, BTBD10, PDXK, TPD52L2, GPS2, CRIP2, PIN1, ABHD14B, RBM6, NFS1, ORC3, RPL7L1, BOP1, CCDC9, DUSP23, LSM7, SPATA20, LENG8, TUBB4B, RPL27, PDZD11, VTN, ADGB, MIDEAS, H1-0, CEP68, PRPF40B, NOLC1, PTBP2, EWSR1, TSLIG3A, GAPDH, RPS14, MYH10, SCYL2, RPL11, DCPH1, COPB2, S100A9, CLIC1, YBX1, POLR2C, MYO9A, SNRPA, HNRNPA3, KRT5, GAN, ACTN4, CCT2, NELFB, DDX20, U2SURP, KRT36, TASOR, HDGF, PITPNB, ATAD2, FXYD3, TKT, LMCD1, CDC42, SNRPD2, NFIB, EIF5A, NCOA6, PTPN13, PTBP1, TNPO1, USP8, KRT23, ADSS2, TFAP2C, MCTS1, DLG5, PGPEP1, U2AF1, BUD31, BLVRB, SDAD1, DARS1, RPL7, ACTR1A, CCT6A, SRI, LARP7, ACIN1, XAB2, TRIM33, SNRNP27, ABI1, GCN1, HLTF, YLPM1, VDAC2, MRPL28, PEG3, RPS29, EEA1, EP300, MCCC2, KRT84, FAM120A, RPL24, PLEKHA6, PPHLN1, NSUN2, MCM3, NMD3, BCL6, HOOK3, MKI67, EFTUD2, DUSP14, PTGES3, KRT16, PCF11, LSM6, RTCA, TJP1, NUDT16L1, RRP1, TCP1, OLFML3, NEK9, KPNB1, SERPINH1, IARS2, RPL14, STARD3, AP2A1, SF1, PPL, AP3D1, THBS1, USP5, SLC25A44, EIF3I, DHX16, DYNC1H1, TLE3, TP53, PPIE, FLAD1, SLK, UTRN, RRM2B, CSTF2T, CCDC47, NOC4L, ANP32A, USO1, LSM14B, USP7, STARD10, HEATR3, NELFA, YTHDF1, TUBB4A, PRKAG1, DSC1, DAG1, DDX3X, ABCB9, DHX40, GPATCH1, LGALS7, S100A8, PPAN, EIF6, ESRP2, DHX8, CLNS1A, YWHAG, WDR33, CP, SLC75A1, EIF3L, PARK7, LRPPRC, CCNT1, SMARCC2, FUBP1, SAE1, TRAF2, VDAC1, NOP2, S100A6, DNAJA2, MED1, NVL, GLYR1, ZC3H14, RRBP1, PRPF38A, TTLL7, PHGDH, SNX27, S100A16, GREB1, LRRC41, ZC3H18, TOM1L2, RPS19, COPA, SRFBP1, XRCC1, GLRX3, RAD54L2, ZNF830, KDM5B, TATDN1, RPS7, CPSF4, DCP1B, CFB, KRT17, RNF214, SEPTIN9, CREBRF, NOP9, NKAP, EPS8L2, CRYBG1, HIP1, POLR1E, AKAP8, MACROH2A2, DDX17, EXOSC4, TLE2, C1R, HSP90B1, HMGB3, HIPK1, SACK1H, TOP2A, SBDS, RTF1, SAFB, DDX46, FOXA1, SON, PPP1R12A, CMBL, FADD, RPL12, NT5C2, PRPF8, TNPO2, PSMB3, G3BP1, PURB, RBPMS, OGT, HK1, PPP1CB, RBM19, ZC3H4, FAM168A, GPRC5C, PTPRK, EIF3E, TMEM205, DDX41, FBL, PATJ, ARF5, TPM1, TMA7, XPO1, SF3B2, HSBP1, MYO18A, DCAF7, EXOC1, UBR4, SMARCA4, RPL4, PDLIM1, RBM25, GOLGA3, BZW1, ARF4, UGDH, CCDC88C, PEG10, QKI, NOP16, CNOT12, PFN2, KRT6A, CCDC137, DHX15, HBA1, RPN2, TRA2B, SMAD4, SEC22B, PEBP1, GEMIN6, PRKAR2A, TIA1, BRIX1, AHR, HINT1, DDX54, ABCF1, DKC1, RXRA, RARA, CFL1, PGK1, RAD50, SART3, CORO1B, NCOR1, ZMIZ1, PRKCH, UBXN1, HEATR1, ARL3, CCDC6, RBBP6, ETF1, RPA1, CSNK1A1, PXN, TAGLN2, ZMYM3, SSU72, RXRB, TNFRSF19, SEMG1, MNAT1, PTBP3, PDK3, PARP1, RPS23, KAT7, IGF2BP2, PDCD7, ITGB4, SCAF11, NGDN, CPSF6, DHX9, PCMT1, API5, ATG2A, OTUD6B, RPRD2, HNRNPUL2, PPP2R1A, PNO1, CTBP1, AAK1, TLE1, SORD, CTNND1, DNM1L, AIP, RUVBL1, PRDX1, SRSF2, RPS3, PLEKHA5, SRRT, CCDC22, OGDH, PPP1R10, TNPO3, HNRNPF, TRMT112, IPO7, TMED10, TP53BP2, EDC3, FARP1, RPS9, DSTN, AP2S1, MED14, ELAVL1, PSMD14, RPS25, CROCC, RUNX1, ADNP, GSN, C1orf35, YES1, SYNE2, ALDOC, POLR2H, SF3A2, PPP1R13L, CDK9, RPS2, RPL38, MMAB, TSNAX, PRP4K, CCAR1, CLIC3, RPS18, TPM3, MSI1, NACC1, TGM3, RBM8A, GMPS, DNPEP, GOLGA2, DPY30, PDE4DIP, KDM1A, PABPC1, KIF21A, GTF2E2, PAF1, MTREX, AKAP1, PCBP1, SERPINB11, STAU1, PDIA3, EIF4A3, CSRP1, RBM17, PSMA2, ZMYND8, GSDMA, ATP6V0D1, EPPK1, BPIFB1, PRKACA, WDR36, AHCY, PIAS3, NCBP1, EEF1G, PPWD1, PHKA1, APOB, PSMB6, APEX1, DNAJB4, STAM, EPN1, SELENOH, GANAB, TSPYL1, SEC23A, EXOSC2, LRRC59, BUB3, ITCH, CDKN2AIP, TFRC, SGTA, CAPN1, LEO1, PRPF38B, RPLP1, FKBP4, RPL18A, EIF2S2, RPL35A, ILKAP, CHERP, PAXIP1, ARL6IP4, WWP1, KRT78, PLS1, PDCD11, RAB7A, CBX3, TARS1, SLC7A5, STAU2, PCYT1A, LIMA1, EVPL, SRRM2, PCNA, KIF1C, TNS3, OAT, KRT3, STAG2, ZBTB47, CCT3, SPECC1, NUMA1, CDC42BPA, DNAJC17, SMN1, EIF3F, ZNF394, CASS4, MBNL1, XPOT, GTF3C4, ZFYVE9, LUC7L, SAMHD1, YTHDC1, WTAP, ESD, HNRNPU, RAMAC, DLD, CSTF1, SRRM1, DCD, NAP1L4, NUDT5, RUVBL2, PRDX5, VSX2, PRDX6, ACACA, PLEC, NIPBL, SUB1, EPS15, AGR2, RPL27A, DIP2B, PPP1R21, ENAH, CAMSAP3, IRF2BPL, PMM2, PA2G4, OSTF1, WDR3, NOP56, SART1, TMPO, DSC2, MYO1B, ZC3H13, WRNIP1, AGO1, PM20D2, RPN1, HIP1R, THOC6, POLDIP3, FUBP3, EIF4H, ANXA3, CWC22, FH, VAT1, ISOC1, CTNNA1, RBMX, SFPQ, PBX1, SRSF7, FYCO1, CIRBP, EIF4A1, RPS27, RPL7A, TBC1D31, CSDE1, PPM1G, RBM26, UQCRC2, GSTK1, CELF1, RBM7, RPL23A, NCOA5, RPL28, TELO2, STAT1, TRIP13, ECH1, MEI1, FXR2, ACOX3, HNRNPLL, KRT82, DDX39A, RAI14, EFHD1, PRR3, PDCD6, LDHB, KRT14, NEDD9, SCAF8, COMMD9, COPZ1, PPIL4, LARP4, RSRC2, MEMO1, AP1G1, ZNF207, VAPA, YWHAZ, CLMN, POLR2A, UBE2M, MATR3, HSP90AA1, BRCA2, UBE2L3, TJP2, SPOUT1, GATAD2B, DDX1, LDHA, EZR, CDC73, KRT8, STAM2, IRX5, PSMD10, EMG1, AHCYL1, PSMA6, MYH4, ALYREF, CBLL1, MAPK1, SLIRP, F5, PRPF40A, NELFE, PTPN23, HSPA4, BCKDHB, DDRGK1, KHSRP, NACA2, CAT, FYTTD1, DUSP3, VCL, NOC3L, ADAR, RPS20, RRP9, LGALS1, WASHC4, KTN1, ZNF318, CRIP1, ANXA6, HNRNPM, VIM, MTDH, FCGRT, TRAF4, ATP5PO, CCDC120, SUGP2, PSMB1, DNAJB1, RPS10, PRDX3, PRDX2, UBR7, COPG1, TRIR, ACAA1, RBM33, NCOA3, NCCRP1, NR2F2, NOM1, PSMA1, CTTN, DIDO1, GIPC1, LARS1, HMGA1, CPSF3, PDHA1, MACO1, CHGB, IPO5, ARPC3, RSL1D1, EXOSC7, ANXA11, PURA, SMNDC1, HNRNPH3, AQR, PPP4R3A, ARPC2, PKM, RSU1, CWC15, ZNF281, SEPTIN11, DHX36, FTO, SEC24C, TAX1BP1, PIK3C2A, LYPLA2, ESRRA, PON1, NBAS, CASP14, HSPD1, CNTRL, FBP1, CPNE1, NLE1, RTRAF, AHSA1, ESYT1, WDR12, FLNA, FEN1, RSF1, NCBP2, CAND1, COIL, SLC3A2, NMRAL1, PIN4, HPGD, TUBB6, IQGAP1, GRWD1, RPL35, EIF3H, IRF2BP2, DBN1, RBM42, TRIM3, GBE1, SYNCRIP, CIZ1, TGM1, DDX27, TDP2, SET, RBM4, KRT10, RPL5, RPS11, RTF2, GRHL2, GSE1, NRIP1, RBM47, RPS15A, RACK1, RAN, ALDH16A1, KIDINS220, GPI, SNRPA1, ACTR3, RAB1B, PML, ATP5F1D, TTK, BAG3, EPS8L1, ZCRB1, PDAP1, A2M, KCMF1, TDRD3, RPF2, SNRNP200, PHPT1, AK1, SF3B6, PSMD5, SMARCD2, TBK1, EEF1D, BLVRA, S100A10, SMS, KRT79, PMPCA, PRPF19, ARAF, WDR82, PDLIM7, MCM4, TRIM24, NEDD8, EHMT1, GLO1, LSM12, ZC3HAV1, NOP58, GJA1, LSM4, SLTM, RBM10, NAT10, PFDN5, CSTF3, ZFR, SEC31A, ZCCHC17, ZNF326, PIR, PRRC2C, RNPC3, YWHAB, HEXIM1, ATXN2, PES1, LYPLAL1, PHB2, KRT85, HMCES, NQO1, TES, EEF1B2, RAE1, UBA1, ZBTB9, SBNO2, SRC, LARP1, LRBA, CTSD, MSH2, MSI2, SRSF6, VARS1, KIF23, VPS13C, BAZ1A, COL11A1, SPAG9, NUTF2, RPL30, NHERF1, SRSF9, MIA2, CCDC86, INTS6, RPL9, NUP93, SPECC1L, KRT77, PUM1, C3orf38, ENPP6, HNRNPA0, RAB14, ABHD11, LUC7L2, PAK1IP1, GOLGB1, FLNB, CDYL, SMYD3, COL6A3, PQBP1, SIN3B, CDC20B, SAR1A, FUS, NANS, SMCHD1, CLTA, ERH, SNRPD3, PTPA, ATP5F1B, MIA3, WASHC5, EP400, CNN3, ESR1, STEEP1, SRSF3, TALDO1, LGALS3, PPIL1, BCLAF1, RPS26, WASHC2A, KRT34, GOLGA4, EPRS1, RAVER2, PPFIA1, RPL36, AGAP2, PCNP, MYH3, GEMIN2, FDFT1, BTF3, RBM15, KRT80, MYO6, EIF3D, VPS18, SF3B3, PNN, CRAT, AUTS2, CORO1C, PUM3, CLK4, ACLY, TCF20, SRP14, BRD9, RBM28, CHUK, DDOST, NONO, HADHB, PKNOX2, ASAP2, DDX56, RBM45, PPIA, C4A, SHOC2, NCKAP5L, SFTPD, GNL3, TTN, CACYBP, NTPCR, EIF3G, RBM5, HSD17B10, RARS1, PPP4R3B, LLPH, PSMC4, PPP1R8, SSR4, CROCC2, AHNAK2, PGAM5, BZW2, KPNA4, NCBP3, FBXL18, ANGEL2, PDCD6IP, MRTO4, RPS5, EIF5, RPS15, AARS1, CSNK1D, KHDRBS1, ATP1A1, GAPVD1, AFDN, KIF5B, UPF1, PKP3, MLF2, CBX5, STOML2, C1QC, PATL1, FAF2, PSPC1, GEMIN5, THRAP3, UBL4A, RPS4X, TPM4, PUM2, RPRD1B, STRBP, DERPC, PARN, DSG2, SLC4A2, PFN1, NME1, KHDC4, RPLP2, SCAF4, NUCLEOLIN, EEF2, AGFG1, ARFGAP2, CRNKL1, IK, LSM14A, UBR5, CRABP2, PHB1, PREB, RBM12, WDR47, DYNLL1, RCC1, AP1M1, PGR, PEF1, RECQL, SNRNP70, NEMF, EIF3A, CDK1, XPO5, RPL23, ZNF703, SEC16A, SPTAN1, BAZ2A, OFD1, GALK1, YTHDF2, AKAP9, CTBP2, SNRPB2, SEC24B, NCOA2, ALDH2, HSPA4L, MACF1, GOLGA5, EDC4, SRSF1, TLK2, KRT15, BCAS2, FTSJ3, BRD2, TXN, AP2B1, SARNP, RPL6, RBM12B, PDS5A, PSMA5, PLPBP, RPA2, TRIM28, TUBB, GSTM3, TP53BP1, DSG1, ZFYVE16, ANP32E, DDB1, DHX29, HSPA5, SMU1, GLUL, ANXA2, SEPTIN8, CPSF1, APOE, EIF4E, DHX38, H2AB2, NAV1, ECPAS, CALM3, DLGAP5, RDX, PCBP2, PRCC, RPS12, LGALS8, RPS21, VAV3, AP1S1, MAPK3, TCEA1, MSN, USP9X, DDX10, WBP4, MYL11, G3BP2, FLOT1, U2AF2, VCAM1, UQCRC1, TSLIG3B, CDC5L, GARS1, NEBL, EIF2S3, GTF2B, CDK13, NUDC, CCNL1, RPS13, NLRP4, MTA2, IPO9, HSPA8, RPS27L, ACP1, OAS3, PAICS, DDX18, AP1G2, RPS28, ACTN3, KRT18, DDX5, ALDH18A1, RBBP7, TRIM25, HACD3, MSH6, CCT7, KDM6A, ZNF704, FLG2, HNRNPR, AP1M2, PAK4, LMX1B, DHX30, HNRNPUL1, TSLIG2, ACO2, PPP4R2, HP1BP3, CEP131, TAF3, QARS1, KRT24, HCFC1, SPTBN2, ANKRD28, PDCD4, LMAN1, RRM1, ASS1, PKP2, HNRNPH2, TMEM237, DDX6, PRRC2A, MDC1, RPL21, FKBP15, RPL8, RAB10, VASP, PGD, DNAJC8, YWHAE, CLINT1, TRRAP, H2AC21, CKMT1A, RNF20, ACTBL2, CNOT2, GEMIN8, FXR1, PRMT1, ZGPAT, USP10, MRPL44, MYO1C, CEP290, PPP1CA, ATP6V1A, UNC45A, PKP4, DSP, RNH1, MRPL45, HSPA1B, KRT19, ITIH1, CCT4, SPEN, TPR, FASN, EPS15L1, VPS35, SNRPC, SMC3, MARF1, NUP160, DYNLL2, HGS, KRT9, XPO7, CLP1, SLC27A4, GNAI3, SPTBN1, ARPC1B, DBNL, SUMO4, H1-10, ALDOA, MYH14, PLAA, TRPS1, ZNF385A, PSMB5, SMG6, AFG2A, ARFIP1, SF3B1, DCP1A, MMS19, AKT2, CSNK2A1, BCAR1, MYH9, UTP14A, CNOT1, POLR2B, MTHFD1, ARGLU1, CCDC183, HNRNPH1, SH3GLB2, FAM50A, VIRMA, INF2, PCIF1, SUMO1, ARG1, MIB1, IDH2, SMARCA5, SREK1, PAIP1, CDK2AP1, APTX, ACTR2, HNRNPC, EPS8, NUMB, ACTN1, EIF4B, HNRNPDL, HGH1, NECTIN4, CNN2, FAU, S100P, CPNE3, RPL18, PPA1, CPEB4, DAZAP1, APOC3, RPL15, HMBS, UFC1, ARID1A, RRP12, USP39, MLLT10, CBX1, CSTB, PRPF6, PYCARD, NUFIP2, PSMC1, STUB1, HDHD5, PRPF31, COMT, RPL22L1, ABCF2, NKRF, SRSF11, VPS16, GTPBP4, WDHD1, CSTF2, ZNF346, ITSN2, ADGRV1, PYCR1, RPS24, MCM5, SLC4A5, RPS16, TLN1, LRRFIP1, HSPA9, PSMA3, ANXA7, TLK1, RPA3, RNF40, WDR1, POLR2E, SEPTIN7, ADK, PFDN4, JPT2, SQSTM1, RALY, RANBP2, DDX21, HDAC2, TEX13C, GEMIN7, KIF3A, UEVLD, EIF2S1, EPM2AIP1, LANCL1, SEC23B, KRT7, APOBEC3B, SCRIB, KDM2A, VAPB, RPL29, AP2M1, PNKP, RBM22, ELAC2, VCP, NAP1L1, XTBD1, CFAP91, S100A11, SNRPE, PICALM, LSM3, PPP1CC, MBNL3, AGPS, MYOF, NSA2, MT-CO2, CHD4, BHLHE41, CPAP, MRPL10, KLF16, RPL34, PBXIP1, TIAL1, ARHGEF2, EIF4G2, TFG, TOP1, SMAD2, PIAS4, SRSF5, GET3, CDH1, HMGB2, ARCN1, TRAP1, DNMT1, ARID3A, SUPT6H, SYMPK, IWS1, TCERG1, ZRANB2, SUMO3, TOR1AIP1, DNAJC7, RRM2, DDX24, NOSIP, CAPZA2, MAPK14, ORC5, H1-5, SMARCE1, PSMB7, SKIC8, NSUN5, FARSB, PPIG, PABPN1, WDR43, CLCC1, PUF60, RP9, ACAP2, CAPN15, AKAP8L, CPSF2, RPS6, SND1, CDC16, NKTR, PSMB4, MAP4, DRAP1, ILF2, VPS33A, GRB2, PIAS1, RPL13, NPM1, PRPF3, ATP5F1A, MYEF2, CDC40, HRG, ANP32B, STOM, TOMM70, GOLGA1, CYFIP1, SUMO2, RPS3A, INTS1, NCKAP1, CEBPB, HADHA, ADIRF, HAL, KRT2, HDAC1, MOV10, KHDRBS3, SCP2, KLC1, MAPKAPK2, LLGL2, NIFK, MACROH2A1, AHCYL2, TFIP11, HNRNPD, LIG3, DHRS2, CPSF7, SNU13, SRSF10, WDR46, AFG3L2, ZNF185, TRA2A, HNRNPA2B1, YWHAQ, HYOU1, TECR, SKP1, FMR1, XPR1, WDR5, XRN2, EIF4A2, DPYSL3, NR2C2, TPI1, C5, FIP1L1, CUL9, TARDBP, PAPSS1, KRT13, LARP4B, APC, CLPB, ACOX1, DDX49, VDAC3, UTP18, PHF5A, MCM2, CKAP4, ARRB1, ANKRD27, G2E3, ATXN2L, GAK, NPEPL1, PSMD9, SUGP1, PPA2, NXF1, CAPZB, TXNDC17, NUP107, LSR, SNRNP35, DDX55, KRT1, ERLIN2, RBM4B, UTP20, LONP2, AZGP1, RCC2, RBMXL1, KRT4, PCM1, TJP3, CFAP20, ARPC4, PHKB, TAF2, GFPT1, RAVER1, XRCC6, AASDHPPT, C11orf98, LMNB1, EIF4G1, ZC3H11A, CAPRIN1, ANXA5, MYL6, PYGB, MAT2A, BOLA2, RO60, TRIP6, EBNA1BP2, DIS3, GDI2, MIS18BP1, RBM3, SSRP1, CALD1, PKP1, RNF114, IGSF3, GIGYF2, WBP11, BRAT1, SRSF4, P4HB, BCKDHA, HSD17B4, IMMT, CD2BP2, ASH2L, CEBPZ, H4C1, SERPINB4, ERBIN, PKD1L3, MAZ, MPG, RPLP0, MOCS3, THOC5, RNPS1, SNRPF, ENO1, PSMD2, SUPT5H, EDF1, HNRNPK, SEH1L, NMT1, THUMPD1, ANAPC1, TJAP1, IMPDH2, ALDH4A1, HBB, KRT6B, STAT3, ESRP1, LUC7L3, EMD, RIPK2, NR2F6, CHLSN, COL12A1

Column: 41523_2024_709_MOESM5_ESM.xlsx-Sheet1-CAMA1_specific_ER_interacters
Genes (42): ORC5, TP53BP2, XPO1, SUPT6H, FOXA1, UBR4, RBM28, DLD, SLC4A5, AHCYL2, PITPNB, APOC3, OLFML3, KIF1C, DIS3, WASHC4, ERBIN, CNN3, PKMYT1, RNPS1, S100P, VIM, SORD, XPR1, MT-CO2, FTO, SUPT5H, KHDC4, ATXN2, GCN1, EMD, RESF1, ANXA1, G6PD, NHERF1, VSX2, CASC3, UEVLD, PAK4, TLE3, KRT6B, DDX20

Column: 41523_2024_709_MOESM5_ESM.xlsx-Sheet1-CAMA1_unique_up-regulated_genes_regulator
Genes (1009): EMSY, ZNF398, ATF4, THAP11, SREBF1, BDP1, ZFP41, SRC, ZBTB42, KLF3, RUNX1T1, CHD8, CHD1, FOXR2, KDM5A, ZNF706, KMT2A, ZNF799, EWSR1, RELB, OTX1, SETD1A, ZNF442, POLB, YAP1, GTF3A, HECTD1, EBF3, MED12, ZBTB26, HES1, CREB1, ZNF223, TBXT, ETV6, PSMA7, BCL3, SAP30, MEIS1, RXRG, UBTF, BCLAF1, ZNF555, DLX1, MYB, OLFM2, L3MBTL4, HOXA10, HLTF, IRAK1, HNF1B, ZBTB7A, IRF4, TP53, PPARD, HESX1, EED, AGO1, DDX20, ZIM2, DMRT1, WIZ, TRAF7, ZMIZ1, STAT3, RFX1, RB1, NR2F1, ZNF8, ZNF84, ADNP, POLR3D, ZNF620, FOXO4, NIPBL, RUNX2, PMEL, E2F2, ZNF875, H2AX, MCM3, BACH1, NFE2L1, ZNF879, ZNF135, YY1, ZNF41, ZNF792, ZNF248, ZNF175, AEBP2, RAD51, SVIL, DDX11, BARX2, SFMBT1, ZNF224, MEF2C, SIRT3, ZNF592, ILK, ZNF211, PPARGC1A, KDM2B, ZNF766, TAF1, KLF8, ZBTB18, JMJD1C, ZNF75A, FOXF1, ZNF235, LIN9, NR2F6, ZNF595, MYBL1, NELFE, SNAPC4, ZMYND8, ZBED4, ZNF266, ZNF90, CBX2, HOXC9, KLF16, ZNF529, ZNF626, SRF, NFIB, MDM2, CTRL, KAT2B, BATF, ZNF217, EHF, CDK9, ETV5, PBX1, NCOR2, EZH2, TRIM24, OVOL2, SMN1, HOXB5, AR, ZNF394, ZNF83, EOMES, TEAD4, SOX2, RUNX3, DNMT1, ZNF816, ZNF284, BMI1, ASXL1, RAC3, F2RL1, SP4, HES2, ZNF16, FOXJ2, ZMYND11, PROX1, KDM5C, ARID2, LMNA, ZNF641, ZNF610, MAPK1, HNRNPLL, ZNF354C, SKI, ZBTB48, HOXA6, ZNF627, JARID2, SSRP1, CBX8, BRD2, ZFP64, HIRA, SNAI2, BMAL1, ZBTB14, NCOA3, TAF3, IKZF2, NFRKB, RBL1, ZFP42, RARA, CDK12, SND1, PCGF5, POLR3G, ZNF433, TERF1, ZNF669, FOXQ1, SETX, ZNF615, ERCC6, ZNF205, ZNF502, ZFP1, MYOD1, CEBPB, ZNF181, ZNF667, GLI3, HNF1A, ZNF74, ZNF708, ZBTB40, TFAP4, PAF1, ARRB1, ZNF391, ZNF334, ZNF18, ZNF350, MCM7, ZNF589, FOXK2, SIX2, ATF2, EPOP, BRF2, CASZ1, SMARCB1, LDB1, ID2, HBP1, HMBOX1, CREB3L2, PCGF6, BPTF, PITX1, RBL2, MTF1, ZNF880, HEYL, SP7, SPDEF, NEUROD1, ZNF513, EGR2, ID3, SIX1, CBX4, TCF12, HIF1A, TBX21, MAX, TFCP2, HCFC1, ZFX, NRF1, HHEX, ZNF182, ZNF562, MAFB, TCF21, ZNF740, ELF2, ELF1, CHD3, ZNF154, NKX2-1, ZNF480, ZNF639, KDM4A, AGO2, MAP2K1, PLAG1, ZKSCAN1, ZNF552, GLIS1, ZNF800, ZNF285, KLF7, FLI1, ETS2, RPE, RYBP, EP400, HNRNPL, AFF4, MTA2, TFAM, FOXF2, ZNF701, RING1, CBFB, BRD1, ZNF134, TCFL5, GCSAM, CBX7, NR1H2, ZNF366, E2F5, CD74, ZZZ3, ZNF548, SOX3, PAX5, ZNF121, KAT8, ZNF454, CDK6, ZNF680, ZFP69B, EGLN2, ZFP2, DLX2, ZNF707, NKX2-2, HOXA7, MED1, GTF2B, PRDM1, ZKSCAN8, ARID1B, ZFAT, POLR3GL, ZNF749, BCL11B, HAND1, ZNF189, CAMTA2, ZNF207, FOXO1, TCF4, JDP2, ZNF302, EHMT2, NANOG, IRF5, ZNF282, E2F8, ZBTB2, TBX3, KCMF1, ZNF35, NEUROG3, RELA, HDGF, ZNF274, ESRRA, WDR5, CDC5L, SMC1A, GMEB1, TP73, SCML2, PHF8, GTF2F1, JUND, ZSCAN5B, LEF1, NR2F2, MYF6, TFE3, ZBTB39, GATA6, SALL4, PRKDC, ZNF571, BRD3, FOSL1, ZNF492, CEBPD, FOS, E2F1, ZNF549, ZNF705G, POU2F1, TOE1, CDX2, KLF1, CBX1, TSHZ1, ZXDB, SF1, ZNF460, PARP1, ZNF570, LYL1, MXI1, NFE2L3, H3-3A, ZNF48, HMGN1, ZNF81, ARID1A, ZNF527, TET2, MYOG, CD59, NOTCH1, MEF2D, ZNF263, NHLH1, NSD2, NR5A2, ZSCAN23, ETV1, SETDB1, ZNF525, ZNF613, BRPF3, BATF3, RUNX1, ZNF644, FOXP3, ZNF331, DRAP1, NR4A2, GRHL3, NFKB1, FOXK1, NFIL3, ZNF496, ATF3, HOXD9, ZSCAN29, TFAP2A, PIAS1, MCM5, PRDM12, LMO1, PCGF2, SMARCC2, NR3C2, HMGN3, GTF2I, KLF4, ZNF354B, LMNB1, IRAK4, DNMT3A, THAP1, E2F7, POLR3A, ZNF605, DICER1, BCOR, ZNF737, HEXIM1, HOXC6, LHX5, ARNT2, USF1, ZNF169, ZNF774, ZSCAN22, NFYC, HOXA2, ORC2, MEF2A, NFKB2, ZBTB12, STAT1, KDM5B, ZNF33A, ICE1, NEUROD2, FOXD3, NR4A1, IRF1, ZBTB49, TERT, CUX1, HOXB4, ZNF614, DDX5, ZNF431, SIN3A, HOXA4, NFYA, COPS2, PML, ZNF654, KDM4C, ZNF22, RAD21, ZNF441, SOX9, HOXB1, FOXA2, SGF29, TFDP1, HOXB7, ZNF317, ZNF324B, ZNF468, SNAPC5, KMT2D, ZNF846, PDX1, KLF13, ZNF69, GLI2, NKX6-1, FOSL2, ZNF664, HEY1, FOXM1, FOXO3, DNMT3B, RBBP4, FOXC1, NCAPG, ZNF143, ZNF354A, CDK7, SUPT20H, AFF1, LMO2, TGIF2, CTBP2, RAG2, MLLT3, PAX6, CGGBP1, STAT5B, ZNF782, SMARCE1, EZH1, ZNF714, KLF9, INTS3, HOXD1, ZNF584, REPIN1, HIVEP1, NKRF, NEUROG2, GATAD2B, IKZF1, TAT, HOXD11, STAG2, MEIS2, TEAD1, YBX1, ZNF692, JMJD6, LARP7, DCP1A, GPS2, ZBTB17, RCOR1, KDM1A, NKX2-8, XRN2, MYH11, NFATC3, LHX4, ZNF557, ICE2, SATB1, CCR5, THAP4, IKZF5, WWTR1, GMEB2, RBBP5, KLF15, SUMO2, SRPK1, SMARCA2, PRDM9, MYNN, ZNF564, ZNF19, ZNF10, PTTG1, HOXD13, ZFHX3, ZNF384, E2F3, HOXA1, CHAMP1, GLI1, BACC1, NCAPG2, RAG1, CIITA, NFATC1, ATF5, NCOR1, ZNF581, NCOA1, TLE3, ZNF101, CDK2, PHF2, MBD2, APOBEC3B, FUS, SOX4, PRDM4, CIC, ID4, GTF2A2, ZNF687, ZNF574, VEZF1, XBP1, ZNF410, DBP, MLLT1, PITX3, JUNB, IL1RN, EGR3, E2F6, BCAT1, ZNF165, SPI1, ZNF335, BCL11A, SRPK2, ETV4, ZNF287, BMAL2, STAT5A, MAZ, ZNF37A, POU5F1, CEBPA, KDM1B, GTF3C1, CASP8AP2, ZBTB11, PRAME, RLF, SP1, CTNNB1, LOXL1, ZNF430, PYGO2, FERD3L, CEBPG, EBNA1BP2, CBX5, HOXB2, HSF2, GLI4, ZKSCAN2, ZNF550, GTF2E2, ZNF619, ZNF341, SP3, ZNF34, KDM6B, FOXP2, HDAC2, ZNF770, ZNF257, HES4, ZNF225, CCNT2, CARM1, ELF5, FOXG1, ZNF419, ZNF736, LMX1B, ZNF616, MBTD1, RBPJ, ZNF85, NELFA, ZMYM3, PPARA, SP2, GATA2, CEBPZ, OSR2, MAFK, MEOX2, GREB1, POLR2M, BTF3, ELF3, ZNF329, DDIT3, KAT5, ZNF212, RXRA, SUMO1, RBP2, MYBL2, ELF4, GATAD1, ZSCAN2, CDK8, NR1H3, INTS11, EVX1, RFX5, GATA3, ZNF785, IRF3, GCG, ZNF45, MYC, NR3C1, ZNF540, DMRT2, ZNF534, MBD3, CHD2, ZNF324, ARNT, ZFP82, GLYR1, STAT2, ZNF791, KLF5, PTPN11, CLOCK, SMAD4, OTX2, FEZF1, JUN, MAFF, ADNP2, HINFP, PRPF4, KAT2A, GATA1, ZKSCAN3, ZNF596, BRF1, ZNF25, CDX1, ZNF483, PCF11, ZNF184, SIX5, TCF7L1, STAG1, GATA4, SNAPC2, ZNF674, LCOR, MBOAT4, ZEB1, ZNF567, ZNF17, HDAC6, ZNF100, EGFR, BARX1, ATF7, MAF, GRHL2, SOX10, IRX3, ZNF132, UHRF2, ING2, PHF20, TAL1, TRIM22, HNF4A, HOXA11, CENPC, XRCC4, HSF4, ATRX, IL1B, POU2F2, ZNF197, PBX3, L3MBTL2, HOXB8, FOXP1, SMC4, CTCF, PATZ1, EMX1, HOXA9, ELK1, HOXB6, ZNF837, ZNF750, ZNF136, MEIS3, ZBTB1, HIVEP3, NFE2, BACH2, LHX6, BCL6, ZNF805, SMC3, ZNF30, NFE2L2, PAX8, POU3F2, SMAD3, MITF, FOXA1, ING5, VDR, MBD3L2, HSF1, POLR2B, MECP2, CHD4, ZNF236, CTCFL, TFDP2, RORA, ZNF565, STAT6, GABPA, ZNF789, HIC1, ZNF764, RPA2, STAT4, NFYB, SPIB, TTF2, ZNF597, ZSCAN5A, NFIC, NUP98, ZNF449, SMARCC1, ZNF311, ZNF76, MSX1, ZNF202, ZNF214, MNT, HOXC13, TCF7L2, CENPT, ELL2, TET3, MXD1, SMAD2, DAXX, HP1BP3, TBL1X, NBN, ZNF671, ZNF777, GFI1B, MSC, ZNF695, NKX2-5, SMARCA1, ZNF488, OGT, DEK, HNF4G, SOX15, ZSCAN20, CNOT3, TBP, SMAD1, SUZ12, HDAC1, KAT7, MEN1, PRDM10, DYRK1A, ZNF362, NPAT, ZNF300, MTA3, ARID3B, BARHL1, ZBTB33, ZNF138, ZNF280D, CBX3, ZNF681, TERF2, FOXH1, RNF2, H1-5, CSDE1, LRWD1, SMARCA5, TRIM28, TCF7, CREM, ATF1, LEO1, GTF3C2, MSX2, POLR2H, ISL2, TSC22D4, E2F4, ZNF528, ZNF140, RARG, KDM4B, EGR1, KLF6, CHRM2, ERG, EBF1, MXD3, ZEB2, PAX3, H2AZ1, MYF5, BRCA1, CAVIN1, NR2C2, USP7, DROSHA, TAF7, NFAT5, IRF2, EPO, ESCO2, TP63, WDHD1, SUPT5H, PPARG, ZC3H8, MAP1LC3A, SMARCA4, DKK1, CDKN1B, HOXD4, RFX2, LHX3, SNRNP70, HOXA5, UBE2I, ASH1L, TRIM25, ZNF281, SRSF3, H3-3B, SREBF2, ESR1, TFAP2C, HOXC11, LMTK3, TOX4, ZC3H11A, ZNF157, NR1I2, ATF6, ZNF486, KLF12, ZSCAN16, RAX2, ZNF516, ZNF519, ZNF292, MIXL1, FOXD2, ZBTB4, MEF2B, CREBBP, BRD4, ZNF582, ZNF26, KDM3A, CTBP1, ARID3A, DUX4, ETS1, CCNT1, BHLHE40, ZBTB8A, TOP2B, ALX4, DOT1L, MYCN, USF2, SNAI1, CHD5, GLIS2, BTAF1, GZF1, CD34, NONO, REST, SFPQ, ZNF264, ZNF554, ZNF12, PRDM11, KLF11, ZNF439, MRE11, ASCL1, EPAS1, TRRAP, PCGF1, ZNF684

Column: 41523_2024_709_MOESM5_ESM.xlsx-Sheet1-CAMA1_unique_down-regulated_genes_regulator
Genes (516): HDAC2, ZEB1, JUND, NANOG, KLF16, PBX2, KLF12, MTA2, ZNF639, REST, MLLT1, MECOM, NPAT, ETV4, SMC4, ETS1, RBAK, EGR3, ZMYND8, ZBTB33, ATF2, HOXC9, WDR5, SP1, TRIM28, BRCA1, NKRF, CDK8, CEBPA, RPE, TP53, SPIB, ZNF600, ZNF341, NOTCH1, ZNF740, ELK3, MYC, MBD2, RBBP5, IRF4, TCF4, ZZZ3, STAT2, ZNF75A, TCF7, CD74, DAXX, SMAD4, KLF4, STAT1, SPDEF, KLF6, ZNF467, RELA, ZNF101, FOXM1, ZFP2, ARNT, KLF10, TCF7L1, KLF9, GRHL2, KLF15, TRIM22, RARG, CNOT3, RB1, PRDM1, ZXDC, NFATC4, LYL1, NRF1, CHD2, XRCC4, ZNF264, ZNF12, OSR2, ERCC6, ZNF366, ERG, TET2, ELF1, TFAP2C, FOXD2, ZNF687, ESCO2, ZNF281, HNF4A, MAZ, ZNF18, ZNF518A, AFF4, ZNF274, SIRT3, ELL2, ESRRA, NIPBL, TRAF7, MEF2B, INO80, E2F8, MYOD1, OGT, HNF1A, ETS2, HBP1, RAD51, REL, ADNP, FOXO1, NR2C2, ZBTB48, RXRA, CCNT2, DLX1, GLIS1, IKZF1, FOXQ1, ELF2, SGF29, MYB, ZNF324, DPF2, GATAD2B, CREBBP, BCL11A, E2F3, ZNF394, IRF1, MED1, TBXT, ZBTB2, STAT3, TCF12, KMT2A, TERF2, DPF1, ELF3, SAP30, CEBPG, DRAP1, CHRM2, CTBP2, HES2, BCAT1, WT1, ARNT2, CBX5, NR2F6, TIAM1, ZBTB6, ATF3, KDM5B, HIC2, SP4, TEAD1, KMT2B, TSC22D4, DROSHA, CTBP1, RXRG, EGR1, TAF1, HMGN1, IRX5, CBFA2T2, KDM5C, DUX4, IRX2, RELB, GATA4, ZNF547, CALU, LMO2, MAX, ZNF2, ESR1, ZBTB17, PARP1, ZNF770, SREBF1, JUNB, XRN2, NFATC1, SMC1A, NFIA, RUNX2, IL1B, ZNF362, MAF, ATF1, BRPF3, ZBTB11, ETV1, IRF5, HSF1, BANF1, ZNF239, ZNF24, PATZ1, EBF3, OVOL3, MTA3, TBP, EGLN2, KDM4A, SNAI1, TFAM, HDAC4, FLI1, ZNF197, NKX2-1, NFKB2, BRD9, ZNF335, MEF2A, BHLHE41, USF2, EGR2, MBD3, GATA2, SCRT2, NFIL3, RFX5, FEZF1, SCRT1, JDP2, NKX2-2, TRIM24, ZFP69B, ZNF419, POLR3D, NFE2L2, RBCK1, CEBPB, ZSCAN2, ELK4, E2F1, BACC1, ETV7, CBX8, ZNF121, CDK2, GREB1, TBL1XR1, GABPA, FOXA1, RBL2, GTF2I, ZNF143, SIX2, E2F2, PRDM10, PPARG, ZNF692, ZNF423, CREBL2, PRKDC, AEBP2, BCOR, EPOP, ELK1, CSDE1, ZNF534, ETV5, NFIC, CUX1, FOXP1, GATA1, FOSL2, GTF2E2, ZBTB8A, HSF2, BCL11B, ZNF263, CREB3L4, DNMT1, ZXDB, ZNF346, SMAD3, TFAP2A, BATF, ZNF701, CBX3, CBFB, TRRAP, ZSCAN22, ZBTB16, PAX2, KLF8, MITF, ZNF280D, NEUROG2, CDK12, EZH2, BCLAF1, L3MBTL2, HDAC1, ZNF217, GLIS2, HIRA, E2F6, NR1H2, HES1, SNRNP70, RBPJ, HNF4G, ASH2L, ERF, NCOA1, ZNF382, RFX2, SIX5, IRF3, SMAD1, NELFE, HOXA5, UBP1, IKZF2, ZNF76, HOXD11, LCOR, HOXC13, OTX2, NR5A2, ZBTB40, HINFP, ICE1, BHLHE40, SIN3A, CLOCK, FOXK1, SP3, SRC, BARX1, KDM1A, REPIN1, SMARCC1, TARDBP, ZNF407, AR, MEF2C, NFYB, TAL1, KLF7, KLF11, RNF2, FOXK2, FOS, TEAD4, CDK7, ZNF589, HIVEP3, JUN, TBX21, TOP1, NCOR1, IRF8, FOXP2, CTCF, VEZF1, BARX2, ASXL1, SUMO1, SCML2, CCND2, BRD3, HEY1, RUNX1, STAG1, HDGF, STAT5B, LEF1, DEAF1, FOXP3, ZBTB4, ZBTB7B, YY1, ZNF84, SUZ12, GATA3, SMARCE1, KCMF1, CREM, MEN1, USF1, SUPT5H, ELF5, TRIM25, CREB1, PAX5, PAF1, NFKB1, PMEL, ZNF574, NR1H3, KAT8, E2F7, ZNF641, FUS, HIC1, SP2, E2F4, ASCL1, NR2F2, ZEB2, CDK9, CHD1, RAC3, ZNF398, RCOR1, HDAC8, SOX9, CREB3, ZNF554, HOXB13, SMC3, ZNF548, ZNF654, GMEB2, ZBTB42, ZNF750, ZBTB1, RAG2, PML, ZNF282, EHF, CTCFL, FOXA2, NR2E3, SUMO2, FOXO3, CD34, CAMTA2, ZMYM3, H3-3A, NKX3-1, ZNF92, NEUROD1, PHF20, ZFP42, MZF1, SETDB1, NFYC, MECP2, ZBTB7A, RUNX1T1, HEXIM1, ZFP64, PBX1, HLF, ZNF257, HOXA4, YAP1, GATA6, TEAD2, MXI1, GLI2, SPI1, KAT2B, VDR, DYRK1A, ZNF610, EBF1, KLF1, SRF, UBTF, MAFK, PHF8, MNT, KDM2B, NBN, HIF1A, NFE2, SOX2, H2AZ1, TCF7L2, KLF5, JMJD6, ZNF501, BCL3, TFAP4, STAT5A, RAD21, NR3C1, RARA, PRPF4, FOSL1, NR2F1, MED12, BRD4, DDX20, SIX1, CBX1, POU2F2, ZNF83, RFX1, ZNF623, SP7, CDX2, JMJD1C, SMARCA4, ZSCAN29, PRDM14, TTF1, SNAI2, ZSCAN20, BCL6, BRD2, ZNF664, PKNOX1, ZBTB26, HOXA6, KDM5A, NFYA
